Paper: PMC8252845 (part 31 of 57)
Gene lists read by software from the paper's tables and supplementary files (Rummagene). Names were converted to human gene symbols, whatever the organism studied; row order is not kept.

Column: mmc5.xlsx-TotalGO-Unnamed_220
Caption: Multimedia component 5
Genes (286): TRIM8, ZEB2, RELA, ATG4C, ZNF493, SELE, EYA1, KDR, MAF, FOXM1, GFRA3, LAMC1, LRIG1, MRE11, INTS6, MDM2, ABCB9, GRB10, TAB3, PIM3, HMGB2, ICAM1, SLC16A1, NKD1, CD151, EIF4G1, NFYC, SIX2, TREM2, SMURF1, PRDX1, TNFSF11, TGIF1, MYC, BUB1, KIF23, ZNF254, FOXE1, WNT7A, MAPK7, AMFR, ATAD2, ITPR1, ACTR2, PDGFB, PSAP, TGFBR1, FOS, RNASEL, CCND2, PA2G4, MALT1, TP53, HPGD, GLUL, FGFR3, PPARA, RET, ZEB1, BMF, FZD6, PHLPP1, NTF3, ILK, MEPE, ESR1, MECOM, KDM2B, ARID1A, NR4A3, FZD5, GREM1, RBBP8, FOXO3, AR, USP13, PIK3CA, SNX19, BCL11A, ACSL4, MDM4, RERE, NCOR1, AIP, HDAC8, LHCGR, C1QTNF9, PRKD1, IDH1, PAK2, IGF2BP1, TP63, PTK2B, PPIB, TNFRSF12A, FOXP3, RAX, MYO1D, SMAD3, VEGFC, GLI3, ROCK1, IQGAP1, EDN1, PRKCH, NR1I2, HLA-G, AXIN2, DKK1, DDR1, PRDM1, SIRT7, PRKG1, NR4A2, RUNX2, RPTOR, QKI, CAV1, LIMK1, EZH2, P4HB, ASF1B, FADD, KLF13, FBXO11, CCR1, MTA1, CDK2, COL3A1, KSR1, OLR1, CLOCK, TGFB2, ARID4B, RAB1B, ID1, PROX1, DIRAS3, SRC, ABL1, RARB, KMT5A, CDC42, TFAP2A, HELLS, FAF1, CSF1, ACTG1, GNA13, CARM1, CADM1, MN1, PDGFC, TRIM24, SH3PXD2A, HDGF, RORA, HMGCR, SKI, BMP2, CXCL12, EFNA3, HMGA1, FGF2, MTOR, HRAS, YBX1, SMAD4, FBN2, BCL2, STAT5B, RDX, EIF4A1, MEN1, RAD51, ATF3, CENPF, FLOT1, LRIF1, IL10, TOB2, AKT3, EPHA5, STAT3, MTUS1, SIAH1, PRKAR1A, FZD3, PADI2, PTPN14, CEMIP, BMPR1B, IKBKB, WNT3A, PPM1A, ACKR3, ANGPTL4, PCNA, WNT1, GADD45A, LATS2, PTK2, FGF8, CBLB, IRS1, RAB23, CYLD, ETS2, ACSL1, JUN, PLAUR, PTCH1, FOXQ1, BBC3, CCNA2, CPEB4, CASP8, CDC7, PEA15, SPP1, IRS2, PROP1, ADAM10, SNCA, NTRK3, ILF3, ETS1, METTL3, ZIC3, MSH3, GATA3, REL, PRKCD, TTF1, CIT, GPR137B, WNT4, IMPDH1, MYCN, HMGB1, PRKACB, IL6, NPAT, SP1, NKIRAS2, XRCC5, IGF1, GJA1, CXCL2, CD226, CDKN1A, ANK3, MXI1, MET, SREBF1, LGALS9, VCAN, HDAC6, FKBP1B, PER1, MAP3K1, PDCD10, NOS3, SETD2, ABCC2, TAB2, RAB13, ADAM9, CDK1, EIF4A2, BCL2L11, HSPA8, KIT, DAPK2, IRF5, TP73, HOXA1, TGFA, GPD1L, COPS8, RAPGEF2, SLC6A4, TNF, SLC2A1, MYB, LDLR

Column: mmc5.xlsx-TotalGO-Unnamed_221
Caption: Multimedia component 5
Genes (279): DVL1, MYLIP, SOCS1, NOTCH3, SPRED1, HDGF, PRPS1, PRKAA1, MYB, ANXA2, MTOR, ICAM1, TRIM71, MMP14, ARL5A, HSPA8, TRAF6, GAS1, SOX7, APP, ROS1, ID1, MAP4K4, CTCF, SYNCRIP, PDCD4, AGO1, IGF1, FOXG1, CXCR2, IL6R, CDKN1A, MUC1, ARID2, RHOA, RAB14, APOA5, CSF1, SFRP2, SDC4, ZIC3, ERBB3, ITGA9, ARHGEF2, MAP2K7, TAF5L, TAX1BP1, MDM4, ATG4B, MAD2L1, PDGFA, TRAPPC2, TNIP2, TBXT, SMAD3, SOX6, PRKCB, TRIM32, BCL2, TTF1, PDGFC, SECISBP2, SIRT7, FOXJ3, GPC3, MITF, IL13, HMGB1, FMR1, PRKAR1A, RPS7, STAT5A, IFNB1, COL3A1, RAPGEF2, RAC1, TET3, TSPAN14, PLXNB1, LEF1, TLR3, HIF1A, HSPA1B, ESR1, ARID1A, RAB1A, CCL7, PTK2B, EGFR, MECOM, MSH3, PPARGC1A, STAT6, HDAC6, ITGB3, PIK3C2B, CYLD, MCM3, ATM, NKD1, CCNT1, ARHGAP5, STAT1, CAMK2D, BID, ITPR1, MAPK8, ELF5, WWC1, CTBP1, CDK1, PPARG, SATB1, DDIT4, KIF1B, POLR1H, IL6, ATF4, KBTBD2, MXD1, CCL20, CYP2U1, RAX, CBX4, TDG, RHO, HOMEZ, UBE2N, ADAM10, DPYSL2, CHD4, PRKCD, MAP2K1, CREB1, HNRNPK, FASLG, PDCD10, CDH2, PTEN, RNF43, NR2E1, EPHA5, PIK3R3, DAXX, PEBP1, CDH1, SMAD1, TBK1, CAPRIN1, CPEB4, PTPRO, TP73, CDKN2A, PBX1, SMURF1, DOCK4, YWHAG, LRIG1, HOXA1, USP14, LGALS9, TNFAIP3, HIF1AN, ADCY6, EDN1, CCR6, PTPN14, FAS, RBL2, ALK, SIX2, HDAC4, KIT, SOX2, CASP3, PROX1, SRC, SLC11A2, MTDH, REL, ASZ1, INSIG1, WT1, TOMM20, COPS6, TIMP2, RUNX3, WNT10A, IGF2BP1, SDC1, ZFPM2, MRGPRF, PIK3CA, CCNT2, BRCA1, PLAUR, FADD, NFAT5, XIAP, PDLIM7, CIT, WNT1, BMP2, GNAI3, FOXP3, TCF4, GATA3, PRDX1, MICA, DUSP2, PTGER4, TLR4, LGR4, MYC, GJA1, ROCK1, PATZ1, RORC, HNRNPU, PADI2, ADCY9, JAK3, GSK3B, DDR1, CCDC88A, HK2, WEE1, DOCK1, SNX6, MAP3K1, DNMT3B, MEF2C, ERBB4, ROBO1, TGM2, RUNX2, SPRY2, PER1, AQP4, ZNF652, MORC3, PPM1A, DNMT3A, SNAI3, TNF, ZBTB11, FOXN3, ING4, TOB2, BMP7, CXCL12, IL25, TERT, MAP4K3, CTNNB1, POU4F2, ADAMTS9, FOXO3, CISH, PCK1, CCNF, PRDX3, RBBP8, SIVA1, MYCN, CDC27, ETS1, ABL2, SOCS4, TAF9B, JUNB, SRGAP2, BCL2L10, FASN, FZD7, CLU, RASGRP1, SKP2, ANG

Column: mmc5.xlsx-TotalGO-Unnamed_222
Caption: Multimedia component 5
Genes (289): DNAJA4, FOXM1, PRKG1, PRKCZ, CBR4, CAMK2G, STC2, ABL2, FOXP3, SELE, CACNA1C, GLI3, MMP14, NFATC2IP, POU4F2, BCL2L10, LASP1, MGMT, STK4, LAMC1, PPARGC1A, TICAM2, LHCGR, EN2, SATB1, BTG2, BCL6, PRKCH, APP, NLK, CTCF, TRIM8, CD226, HOXA9, S1PR1, TNFSF11, TLR7, CAV1, IL13, SP1, EGF, CYLD, PTK2B, TMED7, ARIH2, SMURF1, CRTC1, TDG, CDK16, TSPAN14, MAP3K14, CLU, NEFL, DICER1, PTPRD, CDC42, FGA, EIF4A1, ARID4B, PPP2R1B, TAF9B, RBL1, BAX, S100A8, BMPR1A, HNRNPK, ROS1, ELN, ESRRA, DNMT3A, MYB, ILF2, FOXQ1, ZNF217, BBC3, PRKAA1, RAB1B, SERPINB5, E2F2, MDM4, ACSL1, IL10, HMGB2, COL4A1, BMP6, MAP2K3, CAB39, CARD10, NR1I2, SAMHD1, FGFR3, ERCC2, PDLIM7, VAV3, PRDX1, ARNT, HECW2, LRP6, IRF5, TRAF6, SHC1, DNAJC27, RUNX1, PA2G4, ARID2, RDX, MXI1, EZH2, KDM5B, PDGFC, PPP1R10, ICAM1, MAF, BUB1, NEDD4L, PIK3CA, MSC, MTA2, PRKCB, TAB2, VAC14, FGF2, CASP7, SFPQ, CBL, LGALS9, ARPC5, PTP4A1, IRS1, EGLN1, RELA, TERT, TYMS, MAPK8, E2F1, CEBPB, HDAC6, CACNB2, CASP3, TBCA, HIPK3, WT1, DUSP2, TRAK1, IL6, NR0B1, KDM3A, CYBB, FOXN3, BRAP, GATA3, THRB, UBE2I, DNM1L, FOXO1, PDGFB, AGO4, PPARG, VEGFA, SMAD4, ARL5A, BMP7, CRIM1, TRPS1, RYR3, CD44, GATA6, NTN4, IGF1, SMAD7, SATB2, CCL20, SUZ12, TGFA, RASA1, FOXO3, BCL2L11, FXN, TBXT, ATF3, HNF4G, ATF4, DTL, FLOT1, CCNA2, PTPN9, FBXO31, WWC1, NKX3-1, YES1, CDK2AP1, UBE2C, SPAG9, IRS2, FGFR2, JUN, BRCA2, EIF4A2, MEF2C, CXCL12, SNCA, PIK3C2B, SRR, PGR, RB1, NAV3, TBK1, CENPF, PRP4K, CD1C, PTPRO, PALD1, GPC3, VEGFC, RAB24, WNT7A, IGF2, FBXW7, COMMD1, ZEB2, BRMS1, REST, PTPN11, HIF1A, KDR, CKB, CCN1, NCOR1, ERCC8, BECN1, CCNF, SET, TP73, ERBB2, HOXB3, XRCC5, ONECUT2, FLOT2, UBE2A, RASSF2, BCL2, CDC14A, HPGD, SPP1, PTPN1, CSF1, AGTR1, SKP2, CLTC, DRD1, SUFU, NAIP, RPS7, ROBO1, EDN1, CREB5, TAF10, ZEB1, INPP5F, PRKAR1A, MITF, APAF1, SH2B1, ADAM9, PIK3CB, ENG, ROCK1, WNT3A, PRKD1, TAB3, CEP83, SPRED1, RAX, PTK2, RET, GDF5, HDAC2, BAMBI, MAPK7, STAT3, CSF1R, FSTL1, SH3PXD2A, PRDM1, INHBB, KLF4, SAP30L, CYP2U1, TBXA2R

Column: mmc5.xlsx-TotalGO-Unnamed_223
Caption: Multimedia component 5
Genes (291): AGO1, ITGB3, ID1, NOD2, REV1, SMC1A, CDK1, ADAM12, CLOCK, IL25, ARID3A, RHOA, TLE4, NLK, ERCC8, MAP3K5, KREMEN2, HPSE, PRKCZ, PRKACB, MEF2A, TIMP2, MAP3K7, MECOM, TGFBR2, NDST1, IFI27, FOXO1, MET, RASGRP1, HOXD8, CREB1, RDX, TRADD, GRM4, TSPAN14, MN1, WASF3, CLDN1, UGT2B15, TAB2, HMGB1, PA2G4, CASP3, TRAK1, CD44, NPEPL1, FAS, TBXT, HNRNPA1, TGIF1, PPM1D, CDC14A, VLDLR, CBL, SNX6, SREBF1, CXCL12, ELF4, TGIF2, MTA1, STAT5B, EDN1, CTNNB1, FZD7, RAB11FIP1, FSTL1, DGUOK, HMGA1, PRKCH, CDKN1C, SYNCRIP, PROX1, NCOR2, ALK, HELLS, FGF8, PIK3CB, COMMD1, POLD1, TLR7, ACTB, DEFB1, BMP7, CDH2, MAGI2, PIK3R1, SHANK2, NFYC, KLK6, JPH2, TRIM24, SIRT7, PIKFYVE, PPIC, MYD88, ABL1, STMN1, NKX3-1, KDM4A, PAX6, YWHAZ, PDGFC, SELE, NPC1, RAD21, SCARB1, FGFR1, AIP, CDKN1A, PTEN, TP63, ATP5F1B, ADCY6, SNCA, ITGB1, TGFB2, ACVR1B, RAB13, PPM1A, TNFSF13B, MAFB, PRKCB, PSMD9, NAIP, IL11, RAB12, ONECUT2, CTCF, COXFA4, HECW2, LEF1, RAB24, AIFM3, NR3C2, ZNF561, HOXA9, DYRK1A, RBBP8, USP13, SYT1, TIAM1, ADCY9, REL, CEBPB, RXRA, ESR1, IL13, KLF15, MEF2C, RASA1, SLIT3, HNF4A, CAV1, MAPK8, ING5, TRAF6, ARID2, FOXC1, BNIP2, DDAH1, PPARA, PLK1, ESR2, DOCK1, KLF13, STOML2, POU4F2, MYC, DMD, MAP2K3, IKBKB, JAK2, SEC24D, COL1A2, ANXA1, QKI, RORC, IRF5, CYBB, PTGER4, BMAL1, MRPL18, S1PR1, PSAP, ACSL1, ARHGAP26, MYO10, SLC7A6, TDG, ETS1, PTPN14, MAP2K7, TRIM8, CYP19A1, YAP1, BRD7, WNT4, ADAR, CARD10, SOCS3, LGR4, ING4, E2F3, RNF2, GPS1, BMPR2, GCFC2, ICAM1, EIF4G1, PPARGC1A, COL5A1, PRKD1, CAMK2D, CCND3, BTK, WT1, BAP1, MTOR, S100A9, NCSTN, RAC1, PITX1, NTN4, ABCB9, TYMS, DHFR, PGR, SFRP2, UBE2C, PTK2, CDK2, DLL1, FEN1, ANG, TP53, CTBP1, SP1, AKT2, HSPA1B, FYRD1, MSMO1, ITCH, HTR2C, IL12A, HDAC6, CDX2, PDGFB, TNIP2, THRB, MAPK7, ATG12, ROCK1, BTRC, CAB39, ERCC2, GJA1, PTGS2, MALT1, KCNN4, ARID1A, NAV3, MYB, FOSL1, KIF1B, BMP2, MEN1, MITF, KIT, NR1I2, CCNL1, TRAPPC2, SMAD2, SERPINB9, DAPK1, WNT7A, TAF10, TP73, PROS1, PTPN11, DRD1, ASZ1, MSH3, PTPN1, EYA1, PLAG1, RNF43, RICTOR, SOD1, DAXX, GLI3

Column: mmc5.xlsx-TotalGO-Unnamed_224
Caption: Multimedia component 5
Genes (293): HTR1B, HOXD8, FBN1, KIF26B, PRDX3, TCF7, DAPK1, S1PR1, MEF2C, DGUOK, IL25, REL, CCL7, HIPK3, CXCL10, MAFB, FURIN, IKBKB, SUZ12, CRKL, TNF, ERBB4, NFKBIB, STAT5A, KSR1, MAP3K12, ESR2, TNFAIP3, RARB, WNT3A, PTEN, TAB2, HDAC4, BCL6, PIK3CA, ATF6, HMGB1, TGFB2, BMP6, VEGFA, TCL1A, MAPK3, STAT6, PTTG1, PBRM1, TRAF7, RASSF2, KLF11, RPS6KA4, ATF4, KDM3A, PPARA, LIMK1, ARNT, PCBP1, FASLG, IRF4, ZEB2, FSCN1, KLK6, CBLB, RERE, ECM1, TERT, FSTL1, SDC4, SMURF1, S100A8, ABCA1, RHOC, PROP1, DNMT3A, GSTP1, ATG4D, SMARCA4, HMGB2, SOX6, PLXNC1, APP, UBE2C, GFRA3, HMGA2, NOS3, ST3GAL1, KDM2B, PRKCD, EN2, YBX1, MEOX2, RAB12, NEO1, MTDH, SREBF1, SAPCD2, PIK3CB, CDC42, DKK1, CXCR2, IL6, IL10, IL18, HSPA8, HRAS, PIM1, RELA, ITGA5, RAB13, TRIM32, TP53, CALCR, TBC1D9, BMPR2, CASP8, PIK3R1, BMPR1A, RAC1, REV1, MAP2K1, CBR4, GATA3, CPEB4, CXCL12, RASA1, SMAD3, MAPK8, MAF, PSME3, FOXO1, SLC2A4, RNASEL, PHF14, DR1, PTPN11, HSPB2, SRF, PIK3CG, HOMEZ, MAGEA3, MAP2K7, ROCK1, SOD3, SELE, MDM4, E2F1, SAP30L, KLF15, ICAM1, SLC6A4, MTA1, FOS, GLI3, ANK3, TCF3, DLC1, SRGAP2, RAD21, NFIB, BECN1, CAPRIN1, PROX1, IGF1R, PDGFRB, DICER1, MMP9, VEGFC, NODAL, PPIB, CADM1, BMI1, GNA13, TFF1, FGG, FOXC1, PLK1, KLF12, TLR3, TP53INP1, CENPF, TMED7, CHD4, HDAC1, ARHGAP26, NR1I2, SNX6, PRKCB, PKNOX1, SLITRK1, ACVR1B, FAF1, FLOT1, SOX2, TET2, ARIH2, PTK2, JUNB, SMC1A, RASGRP1, CCND2, BMP7, XRCC5, ILK, SIVA1, HELLS, ACVR1, SRR, CAMK2G, PPIC, BACH1, ILF3, NFATC3, ERBB2, CSNK1A1, GPS1, PTK2B, ZAP70, POSTN, ALPK2, WNT4, CLCN3, CCNG1, ACSL4, AGTR1, RASSF1, ANG, IGF2BP1, PRKCZ, TP53BP2, FGF8, DIRAS3, ATG5, BCL2L11, CD274, CARM1, CYP7B1, INHBB, FZD3, CBL, REST, WT1, SNAI3, PCNA, SUFU, RXRA, PLAUR, FASN, HOXA1, SH3PXD2A, SNAI2, SATB2, UBQLN1, USP13, POLR1H, IDH1, FOXO3, RHEB, NR1H4, SRCIN1, SYT1, SP1, CCN1, FBXW7, RAB23, MEF2D, CCNE2, ESR1, CD44, PPARGC1A, TRADD, SYK, PTGS2, EGF, ERBB3, PDE4B, DNMT3B, PRKAR1A, TBK1, STK40, INTS6, MSH3, CXCR4, EIF4G1, NKX3-1, CSF1R, COL5A1, CAMK2D, RAB27A, ITGB1, CDC25A, RAPGEF2, FBN2, MAP3K5, CTHRC1, GATA6

Column: mmc5.xlsx-TotalGO-Unnamed_225
Caption: Multimedia component 5
Genes (278): L1CAM, ELOVL1, IFNB1, HMGB2, IRS1, YAP1, TBXA2R, NEO1, ESR1, RAD51, CREB5, SRC, MCAM, HLA-G, HNRNPU, INPP5J, MITF, RAD50, CHEK1, MTAP, PRKCB, RNASEL, CRIM1, CBLB, MAP2K7, BCL2, BCL11A, MXI1, CBX4, RORA, FOXO3, MXD1, THRB, SPRY4, PEBP1, FOXP3, SP1, FCGR2B, ITGB1, SPRED2, YES1, GLUL, TGFB2, FGB, PAM, TIAM1, SPDEF, GLI3, MAPK3, BTK, PRMT5, SPRY1, SMAD3, TFEB, CIT, NOD2, FOS, MCC, MET, DEFB4B, DAPK1, XRCC2, REST, CCNL1, AKT1, GSK3B, E2F6, PDGFB, PTK2, RARB, WNT1, RHOA, ARHGEF2, TRAF6, BRCA2, CEBPB, IGFBP3, TAF9B, CTCF, PLAG1, HAL, HRAS, TFF1, PPM1A, FMR1, MYB, DNAJA4, ING5, CCNT2, S100A9, SOCS1, RAD21, KMT5A, PDE4B, SNCA, HNRNPD, EPAS1, CASP8, HIF1A, SETDB1, HIF3A, FZD3, JAK3, FOXN3, KLHL5, APP, RAB27A, AR, DAPK2, CTNND1, PRKAR1A, PDCD10, CDH1, PIK3CA, GREM1, YY1, CD274, HDAC9, ZAP70, CDK1, ENG, PROX1, WNK1, PPARGC1A, SEMA4D, TNFRSF10B, CACNB3, TRIM24, PITX1, ALCAM, ERBB4, FOXP1, PLXNC1, GJA1, MEF2C, PEA15, FZD7, BMAL1, YWHAZ, IGF2BP3, GPS1, RHO, SNAI2, DLL1, ARHGAP26, TP53INP1, ILK, GNAI1, HDAC6, LDHB, S100B, TGFA, SATB1, IL10, ANG, STAT3, METTL3, BMPR1A, PTPN2, SPRY2, GATA3, DICER1, KDM3A, ATF4, MAPK7, PRKAA1, ATG5, STAT6, ANK3, IL6, PDLIM5, SOD1, PIK3CD, TGFBR1, MTUS1, CTBP1, IQGAP1, STOML2, SIAH1, PTPRF, MRE11, EEF2K, CDKN1A, PAX6, RB1, CDC25A, DAPK3, RUNX1, NKIRAS2, DRD1, ARL5A, KDM2B, TNFSF12, FGFR2, ABCC2, NBN, CAMK2G, LPL, IGF1, TP63, CCN1, PBX3, ERCC8, NPC1, PRKCD, SMAD4, TGM2, SIX2, POU2F1, IRF4, JAK2, ZNF561, PRDX3, CXCR4, SLITRK1, ADCY6, PTEN, MEN1, IRF9, MAP3K9, NPAS3, MAP2K1, RDX, TRADD, SMARCD1, ATF3, PPM1D, PTCH1, WNT7A, PAPPA, TNIP2, TCEAL1, CPEB4, WT1, LLGL1, RPS6KA4, EGFR, TAX1BP1, ZNRF3, PSAP, BTRC, CNR1, TNF, RPTOR, DNMT1, MYADM, EDN1, PTPRO, NOS3, HSPA8, KDM5B, STAT5B, ANXA1, ATAD2, KLF6, GFRA3, RFX6, WNT4, SUZ12, PTGS2, CASR, ATG9A, SOX2, CAMK2D, ABL1, S1PR1, UBE2C, CXCL5, E2F1, COPS8, DYRK1A, CCNE2, HPGD, HIPK3, RASAL2, LEF1, CREB1, ELF5

Column: mmc5.xlsx-TotalGO-Unnamed_226
Caption: Multimedia component 5
Genes (283): EGLN1, FOXO3, JAK2, CUL2, S100B, HMGA1, TNFRSF11A, PRKAA1, IARS1, RELA, CACNB3, EIF4A1, PRP4K, TRADD, DOCK5, DR1, BASP1, ABL2, CDC25A, TET1, LDHA, CERS2, METTL3, WNT1, EEF2K, ATG7, PRKD1, ABCB9, NODAL, TRIM32, DAB2, RERE, CTCF, ARPC5, EIF3A, PDGFB, PEA15, TICAM2, BTK, PRPS1, DICER1, ZBTB11, CEMIP, KAT2B, CCNT1, ARNT, CDK8, ITGB1, MECP2, SMAD4, FGF2, TP53BP2, ROBO1, LAMP1, GNAI2, RPS7, CBL, SNAI2, NCOA3, CD151, ACTB, CDKN1A, CHEK1, USP14, FGF7, ARID2, ESRRA, MEF2C, ROCK1, CTNNBIP1, ESR2, ACTR2, SMAD1, GCFC2, SOCS2, TP73, PA2G4, MRE11, ARF4, HIPK3, AXL, TBC1D9, NKX3-1, PRKCE, CAPRIN1, RAB1A, BRMS1, BMP2, IMPDH2, RASGRP1, TRAF6, VEGFC, PURA, CDK16, TCF21, CARM1, ECM1, DNMT1, GFRA3, MYB, KCMF1, HNRNPK, RNF2, HDAC6, TOMM20, PPARGC1A, ATG4C, KSR1, GRB2, TGIF1, EGF, CXCL2, ETV1, SOX6, CTNNB1, SNCA, EGFR, RASAL2, MEN1, RBL2, MAP2K3, FGFR3, FEN1, WT1, SNX6, SUFU, MECOM, NCOA1, DOCK4, WNT7A, CSF1R, CDK6, BCL2L11, GRM4, CDX2, NDRG2, CCND2, APAF1, REST, IGF2, TFRC, KDM5B, EDN1, SLC16A1, NR5A2, IGF2BP3, HDAC2, VAC14, PRDX6, CDK1, YWHAZ, CDK19, MCM2, POU4F2, CEBPB, SET, SLC6A3, NR3C2, STIM1, STK4, SPP1, PRDX3, SRC, FOS, CCNT2, PRKDC, THRB, ERCC2, STK11, EYA1, IL6, PTK2, MAP3K8, ATF6, CXCL10, ATF3, PTK2B, FOXO1, SIRT7, HAS2, NOD2, RARB, RHOA, CRKL, HDGF, ILK, PBX1, AKT2, MYCN, RAX, COPS6, ERBB2, VEGFA, RHOC, RUNX1, NKD1, LRP6, CENPF, PRKACB, PIK3CD, MICA, MMP14, MYLIP, HDAC9, CCR1, FGFR2, KLF15, SRF, CARD11, CD40, IL13, IGF2BP1, WNK1, HMGA2, CROT, ARID4B, EP300, HDAC1, TGFBR1, CHD4, WNT3A, DAXX, SETD2, BAX, RNASEL, PRMT5, GPC5, BCL2L1, GAS1, ZIC3, TP53, PIM1, ANK3, FHIT, SLIT3, PTPN2, FASN, TNF, UPF2, RAB11FIP1, TRAF3, IFNB1, HOXA10, CALCR, ZBTB4, DKK1, GNA13, PPP2R2A, BCL2, LEFTY2, TBC1D14, ERBB4, CASP3, CCNL1, TLR4, STAT5B, ANK2, ERCC8, JMY, ITGA6, CBLB, ATF4, PPM1D, DNAJA4, MITF, BMP6, IRF7, CCL20, RCOR1, FGF8, MUC1, EN2, STC2, HPGD, SMAD3, RAB27A, CXCL12, RYR3, CDK3, CREG1, TLR3, SRSF1, DYRK1A

Column: mmc5.xlsx-TotalGO-Unnamed_227
Caption: Multimedia component 5
Genes (277): WNK1, CROT, DUSP10, WNT3A, HIF1A, SIX2, PEBP1, CAV1, FOXO3, ITGA6, PTCH1, PDGFA, CD1C, RFX6, DRD1, CDH5, MEF2D, HNRNPU, CBX4, GRM7, PIKFYVE, DHFR, NR4A2, CEBPB, AKT1, ATG5, E2F6, SNAI2, APOA5, HDGF, DYRK2, PICALM, CHEK1, G3BP2, MCM2, SPHK1, JUNB, ROCK1, MPL, HIF1AN, ETS1, APP, NCOA1, FSTL1, ZAP70, ACVR1B, ERBB4, CDK16, IL17A, IRS1, RARB, SEMA4D, TNK2, PRKDC, LHCGR, PRKCD, NTRK3, CYBB, KLF12, GAS1, DGUOK, PRKCB, RAB12, SPRED1, PGR, SRC, SLITRK1, ATAD2, CCND3, CTHRC1, SOD2, LASP1, CDK1, ESR1, HSPA1B, IGF1, STK4, RAB18, KLF4, ERBIN, EP300, SKI, TBK1, MAP4K4, HRAS, NKX3-1, CDC42, GPNMB, HMGB1, PPARG, ADAMTS9, PLS1, BCAR1, PCBP1, CPEB3, MAP3K7, MEF2A, DVL1, LAMC2, ELF4, MYBL1, MYLK, CARD11, MAP3K8, ETS2, CBL, FOXO1, TICAM2, ENG, COMMD1, TFAP2A, NCOR1, IL11, BMP1, FOS, YAP1, AXL, BNIP3, LAMP1, PDE4B, PITX1, RHOA, TCF7, PURA, BMP7, NR5A2, PCBP2, PAK4, CTNNB1, CXCL10, ACTG1, NSD3, MAPK8, BTG2, ITGB3, PRMT5, LCOR, DERL1, ARID2, TCF12, CXCL2, DKK2, CDKN2A, SATB2, ANK2, NBN, MSH3, HTR2C, EZH2, ARID4B, ADCY9, PSME3, TP73, ANGPTL4, ZNF254, RAB1A, SMAD3, COPS8, DDR1, FASLG, NR1I2, ABCB11, PDLIM5, RERE, EGFR, HIVEP2, TNF, PPP2R5E, ATG4C, FXN, MYB, EIF4A2, AIFM3, MMP9, TNFSF13, SPAG9, SYCP1, ABCC1, SMAD4, SAP30L, DNMT3A, SAPCD2, TGFB2, VMP1, CKAP5, PRKD1, KCNH1, POU4F2, ATF6, FMR1, FOXQ1, SETD2, PEA15, FGB, PADI2, NCSTN, PRKAR1A, JAK3, BAX, CLCN3, ELAVL1, SRSF1, ILK, TM9SF3, FGFR2, PPM1D, SMAD7, ARNT, TGIF2, ITGB1, METTL3, SNAI3, MMP1, IKBKB, AKT2, TET1, FCGR2B, NFATC3, NDST1, KLF11, BDNF, RAB23, CEP83, FZD7, SELE, CREB1, ABL1, HMGB2, CDKN1A, HERC4, LEF1, IFNB1, ABCB9, FGFR1, CENPF, GNAI2, CAPRIN1, BCL11A, PROX1, HTR1B, GNA13, RPS6KA4, IQGAP1, SOX6, REST, SYK, DOCK3, HDAC6, EHD2, VAMP2, POLR1H, TJP1, COPS5, JUN, OXTR, HNF4A, BCL2, TERT, IGFBP3, MALT1, ESRRA, ZBTB11, MMP16, PTK2, TBC1D8B, SLC7A5, PTK2B, KLF15, PTPRO, TLR4, MAP3K12, HIPK3, EFNA3, FLOT1, NTRK2, MEN1, PPP1CC

Column: mmc5.xlsx-TotalGO-Unnamed_228
Caption: Multimedia component 5
Genes (278): PCK1, PDGFA, CPEB4, SFPQ, ACVR1B, MCAM, TCF12, SRF, HPGD, MEN1, NRP2, SMAD3, DERL1, HDAC6, FGFR3, DNAJB11, FOXG1, SKI, BSG, UBQLN1, NAV3, ARL5A, ABL1, ST3GAL1, CXCL10, NFIA, PODXL, EPHA5, ESR1, HNRNPA1, TNFRSF12A, APP, BCL11A, RAB5B, ULK1, H2AX, ZBTB4, TFEB, ENG, PER1, MAP3K1, HTR2C, MAMDC2, NR0B1, CISH, CDC42, PCNA, CCNL1, EHD2, MAP3K9, BIRC5, TBXT, ALK, ABCC1, RAB10, DNAJC27, HOXA10, NR4A3, PTCH1, CHD4, DRD1, FLI1, SNCA, LAMP1, TOPORS, ITGA5, FBXW7, NTF3, TP73, BCAR1, CSF1R, HMGCR, PMEPA1, AURKB, MTSS1, DLC1, IDH1, IL10, MYO10, CBLB, COL3A1, BCL2, RUNX2, VCAN, DAPK1, APAF1, NID1, NFKBIB, CTNNB1, MN1, TFAP2A, CCR6, AKT3, EGF, MAD2L1, SDC1, GPD1L, HDAC1, PRKCE, TAX1BP1, SLC22A7, RBL1, IFT88, PTPN14, PIK3C2B, NKD1, WNT1, COPS5, DAPK3, LCORL, TP53BP2, NKX3-1, KIF26B, STAT1, NEFL, S1PR1, AQP4, TACSTD2, CDK16, HIF3A, PIAS3, RAB27A, RAB13, PDCD10, TGFB2, MCL1, TAF10, FADD, TIMP3, GLI3, CRTC1, LPL, PTPN2, PTGS2, NR1I2, PDGFB, MYC, EFNA3, POSTN, CREG1, RABEP1, TRAF6, ROS1, LRP6, AR, RAPGEF2, NRAS, SOCS4, PBX1, CCN5, HMGB2, ARID1A, CLOCK, PPARA, PTGER4, SNAI2, TWF1, EP300, PDGFRB, PKD1, ERBB4, CDH5, JAK3, ATP5F1B, NOX4, CHUK, SHC1, IRF9, RHOC, FOXC1, NR4A2, ZEB2, SETDB1, LDHA, CCL20, CDC7, PRKCD, YWHAG, BMP7, NF1, TP53INP1, SMAD4, RAB24, NR2E1, RFX6, NOTCH1, SPRED1, PLAG1, DAXX, RORA, PALS1, SETD2, PRKG1, MEF2C, ERBB2, HNRNPD, XRCC5, TAB3, ROCK1, HIF1AN, PAX6, JAK2, RARB, KLF11, PPM1D, POU4F2, FGB, PROX1, RORC, CLU, CDH2, PIKFYVE, MAPK8, STMN1, GCM1, RHOB, PPP1CC, SMAD2, ZIC3, COL1A2, TET3, CTBP1, ILK, TLR3, MXI1, BASP1, RND3, PROP1, PTK2B, HDAC9, NPNT, TIAM1, ADAMTS9, TCF4, HUWE1, PAM, DKK1, ZNF561, CDK6, HDAC4, TRIM32, RET, FOXM1, MDM4, CCL5, SPDEF, FGFR1, HSF2, LATS2, ABL2, TOB2, FLOT1, NCSTN, WNT7A, CXCL2, CCN1, GALNT7, PSME3, REL, TRADD, BRCA1, STAT5A, ADRB1, SLIT3, CERS2, HIPK1, ATF4, HOXB3, YES1, LIMK1, DYRK1A, YOD1, HSPA1B, TRAK1, CDK1, PRKD1, NAA10, POU2F1

Column: mmc5.xlsx-TotalGO-Unnamed_229
Caption: Multimedia component 5
Genes (277): HOXB3, MEOX2, KIT, CA2, TFAP2A, GATA3, IL17A, TYMS, TJP1, ITGB3, LRRFIP1, IKBKE, DNMT1, PAX8, BMF, EYA1, IL6, FSTL1, FASN, MEIS1, SCAI, PRKCE, PRDM1, CCDC88A, NFIB, PTPN11, ANLN, CHEK1, DAPK3, RAPGEF2, PRP4K, ILK, WT1, POLE3, POLR1H, EPHA2, SAP30L, NR4A2, GJA1, CEMIP, CSNK1A1, SYK, TGFA, ATG5, KLF13, WASF3, BSG, IDH1, MAP4K3, BRCA1, NBN, ZNF248, GNAI1, RDX, GRB2, RERE, MGST2, GATA6, ADCY6, ERCC8, TNIP2, PRKCZ, MYB, MSMO1, JAK2, COMMD1, FZD3, LIN7C, HNRNPD, ZBTB4, PTCH1, PPP1R10, LAMC2, TBXA2R, NOS3, POR, GRIA2, AGO1, NOX4, KSR1, FBXO8, BNIP3L, UCP2, NF1, NFATC2IP, IGF2, TCF21, HPGD, ACTB, PRKD1, MEN1, HIPK3, INHBB, TAB2, IL13RA1, ATF3, E2F1, FZD7, HIPK1, ANG, TNFRSF10B, TP73, FAS, IRF4, HSPA4, SNAI2, FOXO3, PBX1, ANKH, TRAPPC2, SDC4, CRTC1, TREM2, SOCS4, ZEB1, CHRM1, CDK1, PPARG, RHEB, FMR1, FOS, LIMK1, BCL2, USP14, COL4A2, RASSF1, XRCC5, DAB2, EFEMP2, CXCR4, CDKN1A, ITGA5, CDC7, EDN1, NSD3, PTPN1, RPS7, MAP3K7, FOXE1, SMAD3, IRAK1, SLC2A1, HAS2, PTK2B, PLK1, RUNX3, CARM1, PAM, MXD1, TNFRSF11A, FGB, CCNT2, OLR1, KPNA4, TP63, RORC, MDM4, DAPK2, MGMT, JPH2, FADD, ANXA2, GNAI2, JAK1, PTPN9, GLUL, RECK, CKB, SREBF1, STC2, FOXC1, TMEM64, MTA1, PAK2, HDAC9, CDK2AP1, IRF7, SETD2, OXTR, CD44, STMN1, TNF, FGFR1, HMGA2, PITX1, MMP16, IRS1, ERN1, FBN2, IL10, FOXF2, RAB27A, ZFPM2, HIF1AN, ARPC5, PTGS2, TLR4, ADAM9, RTN4, HNF4G, PTX3, PRKG1, INPP5A, MAOA, EHD2, RARB, MAP2K7, MAF, CD151, TIA1, SOX2, SP1, VEGFC, WNT1, PRKCB, CDH2, EZH2, ITGB1, MAP3K9, TGFBR2, ENG, RAD51, MSH3, SKI, DNM1L, N4BP1, TLR3, GCM1, ROS1, LCOR, JAK3, NCKAP1, PATZ1, SGPP2, DLC1, PTHLH, KLF4, WNT7A, APAF1, ATF4, PKNOX1, ARID2, ROCK1, SOD1, FOXQ1, IKBKB, FGFR2, STAT3, KCNH1, PPM1A, CDC27, SPRY2, TNK2, STAT6, NODAL, KDM5B, CPEB3, ERBB4, TP53BP2, FOXG1, CXCL10, GREM1, JUN, IL6R, BNIP3, SMARCA4, SFPQ, BRCA2, CYLD, RXRA, INPP5J, FOXM1, LGALS9, AKT1, PIKFYVE, NAIP, SLC7A6

Column: mmc5.xlsx-TotalGO-Unnamed_230
Caption: Multimedia component 5
Genes (286): ITGA9, FOXO3, PRKAA1, BMP7, STAT6, BMPR2, TNFSF12, WWC1, IKBKB, SRGAP2, MAP3K7, PIK3R1, WT1, KLF15, TP73, CXCL8, LEFTY1, MTDH, CSF1R, RASGRP1, NPC1, LIMK1, ITPR1, ESR2, MAP3K5, CCNT2, PIK3CB, SPDEF, HOXA1, PRKD1, PAX6, NOX4, PAX3, CPEB4, MTOR, DEFB4B, PAX8, BACE1, KDR, POU5F1, TNF, SIRT7, IRF5, CCNT1, FASTK, GDNF, DMAC2L, PTK2B, MMP3, ZEB2, NAIP, MAP3K9, SLC16A1, GATA6, IL11, BRPF3, THRB, IRS2, RNASEL, TPM1, PAK2, FOXF2, MASTL, ACKR3, CTNND1, RUNX3, GSK3B, ARID1A, HLA-G, SIRT6, TNFRSF10B, MICA, RNF183, MAP2K1, SLC39A8, ANXA1, WNT3A, ROCK1, AGPAT2, RNF2, GRB2, SNX19, NTN4, BNIP3, SNCA, EN2, MXD1, NPAS3, SNAI2, VEGFA, NEFL, RPS7, CCN2, FGF2, SERPINB9, STAT1, FGFR1, SOX7, SYNCRIP, SCARB1, EMP3, ITGB3, DOCK5, ATF6, EYA1, CAV1, STAT5B, FZD7, UBA7, ARFIP1, COX18, RET, HDGF, CEBPB, MRE11, AKT1, HMGB1, ALCAM, PRKDC, REL, TRIM24, CREB1, STK4, AGTR1, TLR3, MORC3, IRF7, TCF4, PTPN1, TERT, CCN1, CSF1, CPT1A, MECOM, INPP5A, STK40, ATAD2, GSTP1, IL6, UBE2I, MCC, SRC, BSG, PRKCZ, LEF1, PAK4, MAP4K4, TCF7L1, APOA5, PTTG1, VAV3, FOXO1, MTA1, FUT8, MAF, SLC1A2, BMP6, ZNF28, FURIN, TTK, COMMD1, BCL2, SKI, BCL11A, ILK, SUZ12, MAPK9, TNFSF13, ANKH, SMAD3, JMY, CDK2AP1, NAV3, SRCIN1, YY1, DYRK1A, BCL2L11, SRF, KLF11, LDLR, FKBP1B, HOXD8, CCR6, RASAL2, TIAM1, HIF1A, PTK2, TAF9B, ACSL4, REST, TGFA, RUNX2, CYLD, ZNF652, MCL1, CCL5, YWHAG, HNRNPD, RAD21, MYO1D, S1PR1, MECP2, HMGCR, FASLG, PTEN, SDC1, MCM2, RARB, TTF1, PKP4, E2F1, ETS2, WNT1, ANG, ACTR2, KDM5B, SECISBP2, CLCN3, OSTF1, LGALS9, HNF4A, SPRY1, SEMA4D, NFIA, GPNMB, AGO4, GLI3, APAF1, IL12A, RASSF2, GNAI1, PDCD10, TGFBR1, IRS1, PPM1A, CLDN1, MAP3K12, HPSE, BCL6, TNIP2, CDK19, TRAF4, ADAM9, PRKCE, IL10, TREM2, IGF2, TGFBR2, PSIP1, RAD51, MEIS1, OXTR, RFX6, RICTOR, CHEK1, IL1B, FCGR2B, TAF10, LIN28A, RBL2, ARID4B, PRKCB, FGG, CDK2, BRCA1, CTNNB1, PLK1, TBXT, MSC, PURA, ANGPTL2, BNIP3L, RUNX1, RHO, ETS1, ICAM1, MYD88, ERBB4, BMP2, TRAF6, SIX2, NFIB, FOXO4, SFRP4, BACH1, NRAS

Column: mmc5.xlsx-TotalGO-Unnamed_231
Caption: Multimedia component 5
Genes (285): BCL2L1, IFNB1, DVL1, CCND3, EPHA2, INPP5F, NTF3, NBN, RPS6KA4, TIAM1, PIK3C2A, CHD9, CEBPB, POR, PLK1, CRKL, SYCP1, ERN1, DEFB4A, PRKCH, PIK3CG, KSR1, SOCS6, CDC42, FAF1, MSC, TNF, ERBIN, EGF, FGFRL1, HDAC2, NODAL, ZFPM2, PRKCB, FGG, E2F1, CDC7, PRKCZ, SLC26A3, NR1H4, PTK2, TIA1, KDM3A, MGMT, MYB, RFX6, RHOB, SFPQ, WNT1, FOXN3, RCOR1, ROCK1, FGFR2, ZNF217, ZBTB11, CCL20, MAPK9, PRKAA1, NCOA3, KIT, YWHAG, ID1, COL1A2, SMAD3, LDLR, RARB, NR4A3, MAD2L1, CYP8B1, STK11, MN1, DOCK5, HDAC6, RTN4, CDK19, FASLG, FOXC1, CHEK1, TRIM11, CDX2, ACSL4, COL5A1, PKN2, CCR6, SPAG9, TWF1, STAT1, TAGLN2, SREBF1, DAB2, EIF4E, PPM1A, DHFR, SRC, NLK, RNF2, NOS3, CDKN2B, MAP4K4, PTX3, PAK1, SUFU, RERE, AXIN2, AKT1, CD274, FGF11, CDKN2A, FOSL1, E2F5, VEGFC, OTUD7B, HMGCR, TP53INP1, BMP2, GDF5, NR1H3, EN2, TP73, FOXO3, TP53, ZBTB4, BSG, FGA, HMGB2, MAP3K12, UBE2N, NR4A2, USP13, COTL1, HOXA9, ERCC2, HNRNPU, ETS1, SMURF1, ZNF493, ATF3, HAS2, IL17A, MAPK8, ESR1, VLDLR, TAF9B, SLC11A2, HNF4A, WNT4, GNAI3, IL6R, CERS2, STC2, CAV1, CCNA2, MEN1, YES1, ING5, CYLD, GLI3, HOMEZ, PPARGC1A, PTK2B, RBFOX2, ONECUT2, FAS, PODXL, CSF1R, RUNX1, DAPK3, STAT6, MEF2C, PDIA3, ITGA6, GSTP1, SCARB1, ARID4B, CDK6, TRIM71, BCL2, ANG, PROS1, TNFSF12, PIKFYVE, SMAD5, IL32, TNFSF11, BMP1, SYK, MITF, CREB5, COL5A3, RHOA, MEF2A, DNMT3A, AURKB, NPNT, TLR7, PTEN, TGFBR1, NAV3, BRAP, FOXG1, NSD3, JARID2, COPS5, PER1, FGF8, MICA, ITPR1, CDKN1A, SAP30L, TNFSF13B, FEN1, CXCL12, HDAC4, PRKAR1A, AXL, ADAR, RDX, MTHFR, CCDC88A, TRIM8, ZEB1, MET, FOXO4, YWHAZ, MTDH, JUN, DMAC2L, HIF1AN, TFAP2A, CLOCK, RXRA, ILF2, SLC6A4, MACC1, MAP3K7, ENG, HSPA8, FOXQ1, CD1C, PICALM, TICAM2, TSPAN14, HDAC1, TGIF1, GJA1, RORA, BCL2L11, UBR5, GSK3B, NFYC, KLF4, ATR, EED, TERF1, ACKR3, ZEB2, ADAMTS9, MAP3K5, E2F6, CCL5, FGF2, GNAI2, ATG5, POU5F1, EYA1, CSNK1A1, MCL1, HDGF, ARF4, ACTG1, VCAN, PRKD1, PTCH1, ILK, WNT3A, IL1B, POLR1H, TLR2, SMAD7, IL10, CYP7B1, NTRK3, PLS1, ERBB3, DKK1

Column: mmc5.xlsx-TotalGO-Unnamed_232
Caption: Multimedia component 5
Genes (275): PIK3CB, KRCC1, TSPAN1, SYK, VMP1, SMAD2, TRIM8, RAB5A, SNCA, STAT3, PRDX3, BRMS1, JMY, NLRC5, NR2E1, PER1, FSTL1, COPS8, ACTG1, RYR3, IRF5, POU2F1, RAB13, KPNA4, HDAC8, SHC1, STK11, PLAUR, USP14, PRKDC, TNF, GREM1, INTS6, CREB1, CASP8, CXCL12, STIM1, FOS, RB1, ARF4, RPS6KA4, DNAJC27, ESR1, YWHAG, BCL2, HDAC6, SLC6A4, MSH3, ATM, BBC3, SKP2, NTRK2, IL10, MTDH, CDH1, PIM1, PIK3CA, ADAM9, IRF7, BCL10, BMPR1A, TMED7, SND1, PKIA, CXCL8, VIM, AGTR1, KIT, NODAL, ZEB1, SIRPA, ERBIN, CREB5, ERBB2, ANGPTL4, SIVA1, ATR, REL, TGIF1, MYB, STAT6, MAP2K7, MAP4K4, MXI1, PAK2, SATB2, FOXP3, TRAF6, FEN1, ATG4B, ASF1B, MTOR, PTPN11, PIK3CG, DVL1, PLS1, DPYSL2, DKK1, RPS7, EIF4A2, NEO1, COPS5, KIF26B, FZD5, RAD23B, KLF13, LEF1, IRF2, RAX, E2F6, LEFTY1, FBXO31, PCBP1, ILK, PIK3CD, TNFRSF11A, FGB, RXRA, NFKBIB, MAP3K7, RELA, RUNX3, ETS1, CBX4, TLR3, GLUL, TLR4, RAD21, PAX6, CCL7, BTRC, HSF2, KLF11, SNAI2, NOS3, RABEP1, TIAM1, JAK2, VLDLR, NEDD4L, UBE2N, NKX3-1, BMP6, HIF1A, TBCA, PTCH1, UBE2I, TFAM, CXCL5, CD24, CDC42, CLOCK, SMARCA4, SRF, MAP3K9, ALK, RICTOR, FGG, IGF1, PMEPA1, HDAC2, CUL2, LASP1, ABCC1, HDAC4, RUNX2, VDAC1, SP7, TCF21, PTK2, HIPK1, RNASEL, REG4, BMPR2, DDR1, ING5, CDK6, FGFR1, TBC1D14, MAP2K3, MEF2A, DAPK1, COL1A2, DNMT1, TXNIP, CDH5, BMP2, CAMK2G, DOCK3, TREM2, RNF43, IRAK1, MTA1, ZAP70, ZFPM2, NRAS, WNK1, COPS6, APP, TCF12, FGF11, GRB10, TBXT, BTG2, TLR2, NR0B1, BCL11A, TGFBR2, CXCL2, TNKS2, TWF1, GPC3, ROCK1, SMAD3, MEIS1, TICAM2, CKB, NID1, PSAP, CTNNB1, BCL6, BGLAP, AKT2, CHRM1, SNAI3, FGA, EED, CCR6, AXIN2, PRKCB, ATP5F1B, TIMP3, SIRT6, GLI3, ONECUT2, INSIG1, MECP2, ICAM1, EIF4A1, CDKN1C, FGFR3, SDCBP, AR, FASTK, RUNX1, NAV3, RARB, ESR2, DAB2, ATF3, ATAD2, HOXA10, RAC1, ARHGEF2, GATA3, SUZ12, ACSL4, SMC1A, PSIP1, NOD2, CDKN2B, PPP2R2A, TP53INP1, E2F5, MED13, PHLPP2, VEGFA, ITGB1, PDCD10, LDLR, RAPGEF2, MASTL, ACSL1, E2F2, PPARA

Column: mmc5.xlsx-TotalGO-Unnamed_233
Caption: Multimedia component 5
Genes (268): IDH1, KLF4, ACTR2, ATG5, HMGA1, HNF4G, HSPB2, FGA, PPARG, MEOX2, DMD, VEGFC, PEA15, ERBIN, COL3A1, RUNX1, CYC1, IRS2, CCDC88A, SLC7A5, PER1, STAT5A, MMP7, NKX3-1, SREBF1, CCL5, KDM4A, CARD11, IRAK1, PATZ1, NR1H4, MMP3, CAV1, CXCR2, TP53INP1, RAPGEF2, PKD1, TRAF3, ITGB1, VDAC1, AIP, ADAMTS9, TCF21, HPSE, HNRNPD, SNCG, NBN, ELF4, TERT, BRD7, CCNL1, S1PR1, TAF9B, CCNE1, VLDLR, SOD1, XRCC2, TLR4, TNF, NR0B1, SND1, REL, IKBKE, ARHGAP19, ILF3, SNCA, TTF1, CCNA2, KLF6, CHEK1, PDGFA, IGF1, CRTC1, TTK, NR1I2, PTCH1, RAD23B, GPNMB, ZNF217, NOD2, PRKACB, ZFP36, TLR3, DHFR, PRKCD, NR3C2, SUZ12, DR1, HOXB3, NR4A2, IL17A, FOXQ1, POSTN, DPYD, ATF3, SMAD4, PURA, PRDX3, PIK3CB, HAS2, BMI1, PTPN14, RTN4, SOX2, NOTCH1, ENG, STAT3, LCORL, FLOT1, MAPK7, CNR1, FSCN1, RAD21, NTRK2, ALPK2, ABL2, EDN1, CXCL10, CALCR, HMGCR, CD44, ATG4C, TCF7, VEGFA, CTCF, FBN1, INPP5D, BMP2, ADAM9, CCR1, PDGFRB, PBX2, SOX6, MXD1, CDC42, ARID2, WT1, SMURF1, APAF1, ACKR3, SEMA4D, NR2E1, CADM1, WNT7A, CDC7, BRCA1, HNRNPK, IKBKB, FGB, SAP30L, SDCBP, CAMK2D, TRIM68, CDK1, RAN, MAP3K9, NODAL, ERN1, TRAK1, RAD50, SERPINI1, FADD, CXCR4, CPEB4, MAP3K1, SMAD3, NOTCH3, YES1, CIT, MAP2K7, HIPK1, JARID2, RPS6KA4, TIMP3, SNAI3, RELA, HMGB1, NRF1, RORC, BMP1, MYC, BCL2, CREB5, BCL6, ARIH2, NRAS, MBNL2, CTBP1, SLC26A3, BMAL1, THSD7A, MECOM, CD151, KIF26B, NF1, LGR4, DYRK1A, BCAR1, TP63, MAP2K1, PTK2, SPHK1, EFNA3, ESR1, ARHGEF2, RDX, HUWE1, ZNF652, IER2, MARF1, DRD1, DOCK3, MTTP, FRZB, RHOA, SRC, ERCC8, DICER1, PRMT5, IGFBP3, PAM, EGFR, CD40, POLD1, DAPK3, INPP5J, CCR6, TAB3, RPTOR, RAC1, PITX1, COMMD1, NFATC3, AKT1, CDH5, RAB13, EN2, TYMS, PTGER4, CCN1, SIRT6, PHF14, TNFRSF12A, POR, CREG1, PAK4, PPARGC1A, CSNK1A1, ERBB2, RHOB, CDH1, ILK, PPM1D, DDAH1, GREM1, TNFSF11, ROS1, ABL1, IL25, MAP3K5, ABCC1, DPYSL2, METTL3, KCNH2, WNT4, PRDM1, AKT2, CCNG1
